Paper: PMC8261504 (part 172 of 183)
Source: Rummagene, which extracts columns of genes from supplementary tables. Genes are given as human symbols even where the study used another organism, and not in the table's order.

Column: ADVS-8-2101458-s006.xlsx-S_Table_8_1_TCGA-Unnamed_717
Caption: Supporting Table 8.1  Click here for additional data file
Genes (76): ABCB10, ABCC3, ABTB2, BMP3, C1GALT1C1, C1QA, CAB39, CAV2, CCN1, CDC27, CDKN1A, CEP57, COPS3, DBP, DHRS2, DTL, DYRK1A, EIF4A1, ENSA, EVA1A, GABARAP, GDAP1, GMNN, GRIK3, HLF, ILF3, ITGB3BP, KDM3A, LAMA2, LRIT1, MFAP4, MORF4L1, MTHFD1, NBL1, NLRP2, NR1I3, NUDT5, OPRD1, OR4F29, PATE4, PAX5, PIMREG, PNRC2, POLE4, POLR1A, PRMT3, PTGDR, RAB27A, RAB2A, RANBP9, RAPGEF4, RHO, RRM1, SACM1L, SAMD4A, SEC31A, SESN2, SETD1B, SETX, SHH, SLC20A1, SLC35B2, SMC1A, SNORC, SSBP1, STK26, STON2, SYNJ1, TICRR, TIPRL, TMEM150C, TMF1, TRMT6, UCK2, USP9X, VPS13C

Column: ADVS-8-2101458-s006.xlsx-S_Table_8_1_TCGA-Unnamed_718
Caption: Supporting Table 8.1  Click here for additional data file
Genes (73): ABCB10, ACADSB, ACAP1, ADGRG6, AHNAK2, AKIRIN2, ALDH18A1, ANAPC10, ATF4, BMP4, BMPR1A, BRCA2, CCK, CDK7, COL2A1, DDB1, DDX51, EIF3K, ERBB4, ERG28, EXOSC3, FBXL5, FBXO38, GALNT7, GLT8D2, GTF2H3, H3C3, KLF3, KRT17, MAF, MAGI1, MB21D2, MCM6, MFRP, NOS2, NSMCE1, NUDCD2, P4HA3, PCF11, PCK1, PIGH, PIGR, PKD2, PRPS1, PSMG2, PTPN2, RAB11FIP1, RAB23, RAB4B, RAB7B, RAD51AP1, RAPGEF2, RBM34, RCAN3, RFLNA, RLN2, RNASEH1, RPS12, SDCBP2, SEC22C, SLC38A2, SNIP1, SPTBN2, STAT5A, TCHH, TNFAIP3, TREX1, UPK3B, USP15, VCL, ZBTB38, ZNF319, ZWILCH

Column: ADVS-8-2101458-s006.xlsx-S_Table_8_1_TCGA-Unnamed_719
Caption: Supporting Table 8.1  Click here for additional data file
Genes (75): AAMDC, ACTR1A, ADAM9, AKAP11, ALPI, ASB13, ATF5, ATG12, ATG4B, ATIC, ATP6V0E2, BHLHE41, BMP5, C1QB, C6orf89, CAMK2B, CCND1, CDK20, CEACAM5, CEP250, CHCHD7, CPT1A, DMTN, DTYMK, EDARADD, EIF2AK4, EIF4G3, FAM43A, FBLN1, FKBP11, FKBP4, FYRD1, GSK3B, HECTD2, IER2, IRX5, ITPRIP, JPT1, KCTD11, KITLG, LGALS14, LMAN2, LMNA, LRRC41, MEIS1, MPP3, NCKIPSD, NENF, NOC3L, NOP56, PDE8A, PDSS2, PLAA, POP1, ROCK1, RTKN, RUBCN, SIM2, SLC37A3, SLF2, SNRPG, TBK1, TCHHL1, TECPR2, TIPE1, TMEM229B, TMEM63C, TOE1, TVP23B, UBE2D2, USF2, WDR33, WLS, ZNF302, ZNF746

Column: ADVS-8-2101458-s006.xlsx-S_Table_8_1_TCGA-Unnamed_720
Caption: Supporting Table 8.1  Click here for additional data file
Genes (72): ADRA1A, ANKMY1, ARHGEF15, BCL2L1, BMP6, C1QC, CAVIN3, CCNB1, CDK16, CHMP3, CMBL, CNTLN, CRIPTO, CWC25, DNAJC14, ENTREP3, ERF, FFAR4, GGPS1, GPR137C, HACD1, HDGFL3, HRAS, IFIH1, ITGB1, KLF8, LSM10, LSM6, LST1, LTBP1, MCM7, MNT, MORF4L2, MTMR1, MUTYH, MYO1D, NIPSNAP1, NPM2, NPTX1, NUP153, OPN1SW, PATJ, PDE4A, PELO, PIGL, POU2F2, POU5F2, PRP4K, PRRX2, RAB1A, RBBP9, RBCK1, RBX1, RSF1, SART3, SCNN1G, SIK1, SLC11A2, SLC39A14, SP100, TAB2, TBC1D8, TSEN15, TUBB2A, UHRF1, USP34, WNT3, ZC3H15, ZCRB1, ZKSCAN8, ZNF296, ZZZ3

Column: ADVS-8-2101458-s006.xlsx-S_Table_8_1_TCGA-Unnamed_721
Caption: Supporting Table 8.1  Click here for additional data file
Genes (76): ABCE1, ADRA1B, AMIGO1, ARF6, ATXN10, BIN1, BMP7, BTNL9, C1S, CCDC174, CD68, CLCN6, COA7, COL12A1, CTDSPL2, DHRS3, DYNLRB1, FDX2, FLT1, FTH1, FUT1, GADD45A, GAS2L2, GATB, GIMAP5, GJD3, GTF2A2, H1-3, HTRA3, ISOC1, KIRREL1, KPNA3, L2HGDH, LAS1L, LRG1, MAFF, MCM4, MED1, METTL16, NELL2, NFKB2, NUDT4, PANX1, PER2, PIK3CB, PKP4, PPP1R14B, PRAC1, PRKCB, PTGER3, PTGS1, RAP2A, RASSF4, RHEB, RNPEPL1, RPS6KA1, SACK1H, SKA1, SLC29A1, SLPI, SMURF2, SP4, SPAG4, STARD7, SUV39H2, TBC1D5, TGFA, TLCD3A, TMEM151A, TNNT1, UBAC2, WRAP73, ZEB1, ZNF280D, ZNF365, ZNF521

Column: ADVS-8-2101458-s006.xlsx-S_Table_8_1_TCGA-Unnamed_722
Caption: Supporting Table 8.1  Click here for additional data file
Genes (76): ACACA, ADGRA3, ADHFE1, ADPRM, AMH, AP2A1, APBB1, ARFGAP2, ARHGEF37, ATP6V0C, BID, BLMH, BMP8A, C2, C5orf34, CAST, CBLN4, CCL3, CEPT1, CHSY1, CLXN, COPB2, COX4I1, CTSG, DHRS3, DICER1, DNAAF5, ELMOD2, EMCN, GEMIN5, GNL2, GOLPH3, GPR137C, HSPBAP1, IRAK1, IRX5, ITFG1, LAP3, LARS2, LECT2, LRRC42, LSM4, MAF, MAP2K5, MAP6, MAST3, MIA2, MMP3, MR1, NCKAP1, NFYB, NRIP1, NRTN, NUP43, ORC5, PIKFYVE, PNO1, PPM1F, PRDX3, PTP4A3, PTPN11, RALBP1, RPS6KA2, SKP2, SMNDC1, SSTR2, STAMBPL1, SYPL1, TCOF1, TEX261, TGFB1, TNS2, VCAN, ZNF559, ZNF79, ZUP1

Column: ADVS-8-2101458-s006.xlsx-S_Table_8_1_TCGA-Unnamed_723
Caption: Supporting Table 8.1  Click here for additional data file
Genes (73): AP3B1, ARIH2, ASPHD2, ATXN7L1, B3GNT5, BMP8B, CCDC117, CCHCR1, CD2AP, CDK9, CDKN1C, CYRIB, DNAAF19, DNAI1, DNAJA4, DSTYK, FAABTP, FKBP11, FXR1, FYB1, FZD5, GGT5, GPR179, GSTM2, H2AC16, HNRNPM, JTB, KCNN2, KRT12, LDLRAP1, LHFPL3, LMNA, LTA4H, MAP2, MAP2K4, MAP2K6, MARVELD2, MINPP1, MLNR, MMP1, MOK, MSH2, MXD4, NDUFS8, NPY2R, NUP54, OPA1, OR51E2, PANK3, PHTF1, PLSCR1, PREP, PUS3, RMC1, RNF121, ROGDI, RPAP3, RPS6KA3, RUFY3, SDAD1, SFRP1, SH3BGR, SLC40A1, SRRM1, SS18L2, SSPN, TGFB2, TPP2, UBA7, ZCCHC24, ZHX2, ZNF292, ZNF358

Column: ADVS-8-2101458-s006.xlsx-S_Table_8_1_TCGA-Unnamed_724
Caption: Supporting Table 8.1  Click here for additional data file
Genes (72): ADH5, AGPAT5, APH1A, ARHGEF5, ATF3, BCAS3, BDKRB1, BRINP2, C16orf89, CAPN2, CCDC85B, CDC37, CKAP2L, CMSS1, CREB3L2, CSF1, DCP1A, DLC1, ECHDC3, EFCAB14, ELFN2, ESRRA, FAU, FBXO28, FGF9, FHIP1B, FSCN3, FZD7, GRIFIN, H4C1, HK1, HNRNPU, HPRT1, IFNB1, ITGB5, KCNMA1, LARP1, LDB2, MDC1, METTL8, MRPL30, MUL1, MYBL1, MZT1, NUP58, OSTM1, PAG1, PDCD6, PPP1R37, PPP2R1B, PPP2R5E, PRSS12, PTPRK, RASGRP4, RBM23, REEP3, RNF114, RPS29, SSBP3, STAC2, SUSD6, TBX5, TGFB3, TLK1, TPR, TRNT1, UFL1, USE1, VAMP7, WDR43, XPR1, ZNF286A

Column: ADVS-8-2101458-s006.xlsx-S_Table_8_1_TCGA-Unnamed_725
Caption: Supporting Table 8.1  Click here for additional data file
Genes (74): ADAM17, AMOTL1, AP1S2, ARF4, ARHGEF3, ARHGEF6, AS3MT, ASCC2, ASNS, ATF5, ATP5F1C, BDKRB2, BRINP3, BRSK1, C1orf216, C3, CASP8, CCR1, CCT3, CDCA7L, CHST8, DAB2, DROSHA, EEF1AKMT3, EFNA5, ELOC, EMC9, EPAS1, ERICH5, FLRT2, FOXN3, GCLC, GPANK1, GRK1, KLK4, LRRC37A2, LRRC37B, LTBP2, MC4R, MS4A6A, MTG2, MTSS1, MYO9A, NEUROD2, P2RX4, PGM3, PHLDA1, POLE, PPDPF, PRRC2C, PYCR3, RASGRP3, RCOR2, REST, RSRC2, RTKN2, RUSF1, SCN1A, SERINC3, STAT6, SUCLG1, TEX264, THPO, TM2D1, TNRC6A, TRIM25, UBL4A, USP34, VAV1, VPS37D, WDR74, XDH, ZNF138, ZNF618

Column: ADVS-8-2101458-s006.xlsx-S_Table_8_1_TCGA-Unnamed_726
Caption: Supporting Table 8.1  Click here for additional data file
Genes (76): ACTL6A, ARL5B, ATP6V1H, BACH1, BARHL2, BTC, CCDC92, CEP85L, CNOT3, DDX11, DEAF1, DNMT1, DNTTIP2, EEIG1, EFEMP1, ESF1, FBXO36, FBXW10, FYCO1, GAB2, GALNT1, GATA3, HSP90B1, IFT25, IL17RA, KAT2B, KCNB1, KLF9, KMT5A, LAIR1, MAP3K9, MAST1, MBD4, MT2A, NAA25, NCKAP5, NDRG1, NDUFA5, NFKBIL1, NIPSNAP2, NR1D1, PLA2G5, PODXL, PPOX, PPP2R3B, PSKH1, PSMG1, PUM2, RANBP9, RCN2, RPA1, RPL4, RRP9, RUVBL1, SAA1, SLAIN2, SNAPC3, SOX9, SPSB3, SUMO2, SVBP, TBC1D1, TCF7L1, TFEC, THTPA, TMED3, TMEM65, TNF, TNKS2, TRIB3, TSLIG3A, TSPAN1, UMPS, VILL, VIP, ZGRF1

Column: ADVS-8-2101458-s006.xlsx-S_Table_8_1_TCGA-Unnamed_727
Caption: Supporting Table 8.1  Click here for additional data file
Genes (76): ACHE, ACP5, ACTMAP, ADCK2, AKAP12, AMHR2, ARHGEF25, ARPC2, ATF6, B4GALT5, BORCS8, BUB3, C1QTNF9B, CAV1, CFDP1, COL1A2, CTSS, DCAKD, DNAJC4, EEF1E1, FBXO11, FDXACB1, FOXM1, GFOD2, GMEB1, GNA12, GNA14, GNAS, GTSE1, HES7, HMMR, HNRNPH3, HSPE1, JOSD1, KCNAB3, KCTD3, KDM6A, KIF1C, LHX4, LTBP1, NAPRT, NASP, NCOA6, NEXN, NINJ1, PAQR7, PCGF2, PCNA, PLEKHF2, POR, PPID, PSMC2, PTTG1IP, RAD23A, RIBC2, SCT, SECISBP2L, SFPQ, SLC16A8, SLC26A3, SLC43A3, SMC5, SSU72, TFRC, TJP1, TM2D1, TMBIM6, TNFSF10, TNS4, TRAF2, UPK3A, UQCRC2, USP16, USP7, VIPR1, ZNF573

Column: ADVS-8-2101458-s006.xlsx-S_Table_8_1_TCGA-Unnamed_728
Caption: Supporting Table 8.1  Click here for additional data file
Genes (77): ACOD1, ACTR5, AIF1L, ALOX15, ARHGAP45, ARID3B, ATG2A, BORA, C4BPA, CBLN1, CDCA5, CFL2, CLTB, CYP2J2, DDA1, DDR1, DHRS9, EAF2, EFHC1, FAM43B, FANCF, FKBP1B, GPD1, GTF2E1, HLA-F, HNRNPDL, HSD17B12, IFITM3, INTS13, ITGA1, ITM2A, KCNQ1, KRTAP3-2, LGALS9, LMOD1, LPGAT1, MCM4, MIS18A, MRPL58, NGDN, PCMTD1, PDGFB, PFDN6, PSG7, PTPRE, RASGRP1, RPS27A, RUNX2, SASH1, SCTR, SEMA4C, SEPHS1, SEPHS2, SERPINE1, SFT2D2, SGK1, SLC6A8, SNRNP25, SRPRB, ST8SIA4, STIL, SYT17, TLE5, TMEM256, TMEM59, TNFSF11, TRAF3, TXNDC17, URI1, VAT1, VIPR2, ZBTB11, ZIC4, ZNF227, ZNF680, ZPR1, ZSWIM5

Column: ADVS-8-2101458-s006.xlsx-S_Table_8_1_TCGA-Unnamed_729
Caption: Supporting Table 8.1  Click here for additional data file
Genes (74): AKIP1, ARL1, ATP1B2, BLZF1, CARD19, CBLN2, CCL2, CDH11, CDK1, CEP68, CH25H, CKMT2, CPNE1, CREB3L4, DAGLA, DCLRE1C, DMD, ENTPD1, ERCC6L2, FAM111B, FAM89B, FRA10AC1, GLMP, GNG10, GPI, HDAC4, HHEX, HNRNPA2B1, KDM6A, KRTAP2-1, LAMTOR3, LIG4, MED8, MICOS13, MSMO1, NACA, NFKBIA, OLFML2A, OTX1, PAICS, PCMTD2, PDZD2, PISD, PITHD1, PITX1, PLAGL2, PLCE1, PLLP, PPM1A, PSMD1, PTEN, PTGES, RBCK1, RP2, RPA2, RRP1B, SARAF, SEC61B, SERPINB8, SH3BGRL, SMR3A, SRRM1, TCP1, TIGD5, TKT, TMEM9B, TNFSF12, TPD52, TRAF6, UBE2B, USP47, WSCD1, ZFHX3, ZNF320

Column: ADVS-8-2101458-s006.xlsx-S_Table_8_1_TCGA-Unnamed_730
Caption: Supporting Table 8.1  Click here for additional data file
Genes (73): ABCA5, ABCD3, AMMECR1, BID, BPTF, BUB1, C1QBP, C4A, CA14, CACNA2D2, CBLN3, CCL3, CITED1, CLDND1, CLN3, CLPX, CMIP, CMKLR1, CNOT7, COPA, COQ10B, CXCR4, DICER1, DSN1, EFNA1, EHD2, EIF2A, EIF3G, FADS3, FAM76A, FGF11, FHL1, GOLGA8B, IL6ST, KATNAL2, KCTD17, KCTD2, KDM6A, LGI4, LRRN3, METTL26, MTUS1, MXD4, NAT2, OLFM4, PARG, PAX8, PDE10A, PHF1, PRDX1, PRKCH, PRSS8, PTPN18, RAB5C, RAD51, RAMP1, RNF146, RPS17, RPS6KA5, SARNP, SFXN3, SLC25A39, SNX30, SPA17, SYP, TNFSF13, TSPAN12, TTF1, TUFT1, XPO7, XRCC4, ZHX1, ZNF385C

Column: ADVS-8-2101458-s006.xlsx-S_Table_8_1_TCGA-Unnamed_731
Caption: Supporting Table 8.1  Click here for additional data file
Genes (74): ABHD17C, ACTR3B, ADAMTS8, ALG13, C4BPA, CBLN4, CCL3L1, CCND3, CCR10, CDC42SE2, CFAP263, COMMD10, CPE, CWF19L1, CYP2A6, DDAH2, ELANE, EPS8, ERBB2, EXOC5, FA2H, FEZ1, GALNT7, GFRA1, GPRC5B, GTF2E1, H4C2, HDAC1, HNRNPDL, HTT, HYCC2, ICOSLG, ITGAM, LEPROTL1, LPAR4, LRIG3, LTBP3, MAPKAPK3, MSH6, NPC1, NSRP1, NUFIP1, OR5H6, OTULINL, PCDHB13, PCOLCE2, PDE4A, PJA2, PPARA, PPP1CB, PSG1, RCN2, RPP14, RPRD1A, RSL24D1, S100A6, SENP7, SHFL, SLC12A9, SLC36A4, SLC9A5, SREK1, STAG1, TIRAP, TKFC, TMEM45A, TNFSF13B, TUBB4A, UBE2L6, UCK2, USP21, USPL1, WDR46, WFS1

Column: ADVS-8-2101458-s006.xlsx-S_Table_8_1_TCGA-Unnamed_732
Caption: Supporting Table 8.1  Click here for additional data file
Genes (74): ABCA5, AJUBA, ARFGAP3, ARL4D, ARL8B, ASB2, ASPRV1, ATAD1, BRF2, BZW2, C1orf21, CAPZA1, CCBE1, CCL4, CKS1B, CNFN, COPRS, COPS7A, COPZ2, CREM, CSF1, CYB5A, ELMOD1, FAM241A, FBLN5, FGFRL1, GCDH, GDAP1, GJC1, ITGB8, KCNH4, KHDRBS1, LCORL, LRRC17, MBL2, MMP19, MTSS1, NEIL3, NUP160, OR5H2, ORC2, PANK2, PDE6D, PGRMC1, POP7, PPP1R9B, PRKCA, PSMA5, PSMD2, PSMD5, PTRH2, RLN2, SCD5, SIKE1, SLC25A36, SLC6A1, SOX7, SPEG, SREBF2, TAF2, TBC1D3, TES, TGFB1I1, THBD, TLE1, TNFSF14, TNNT3, TSC2, TXNRD1, UGP2, USP31, WDCP, WRN, ZFP36L2

Column: ADVS-8-2101458-s006.xlsx-S_Table_8_1_TCGA-Unnamed_733
Caption: Supporting Table 8.1  Click here for additional data file
Genes (77): AGFG2, AQP5, ARHGAP21, ASB7, BCL3, BRD8, C4BPB, C8B, CCL1, CCL5, CD59, CDH13, CEBPZ, CNIH4, CROT, CUTC, DBF4, DLGAP5, EBNA1BP2, EEF2, EXOSC3, GINS3, GMCL2, GPR101, GRSF1, H2BC21, LAD1, LAPTM5, LGALS9, LRRC1, LRRC58, MAPT, MIF, MOCS2, MSC, NACC2, NALF1, NCSTN, NKX6-2, NME7, OR4K5, PAIP1, PARP3, PDZK1IP1, PHLDA1, PMVK, POLR3C, PRAC1, PRAMEF4, PRR11, PRUNE1, PSME3, PTGER3, PTPRCAP, RAD54B, RAN, RAPGEFL1, RFC5, RIF1, SENP5, SFPQ, STARD7, SUPV3L1, TAF6L, TIMM10B, TMEM35A, TNFSF15, TP53I13, TRMO, TTC32, TXNL4A, UBE2V2, UNG, ZBTB7C, ZNF267, ZNF652, ZPLD1

Column: ADVS-8-2101458-s006.xlsx-S_Table_8_1_TCGA-Unnamed_734
Caption: Supporting Table 8.1  Click here for additional data file
Genes (72): ADD3, ADRB3, ALG8, ALOXE3, ARIH1, AUH, BZW2, C4orf33, C5, CAPN5, CCL11, CCL7, CDK10, CEACAM20, CEACAM6, CEP104, COL12A1, COL4A4, CSF3, CSTF1, CYP24A1, DAZAP1, DDX39A, DDX50, DNAJC14, DOLK, DUSP4, FMO2, GIMAP4, GLB1, GNAO1, GNB5, HDAC11, HERC1, HSPA13, IL15, IL2RB, ISG15, KISS1R, LLPH, LTA4H, MCTS1, METTL27, MICU2, NDUFB11, OARD1, OR51G1, PA2G4, PCCA, PEA15, PIR, POLR1C, PRCP, PRIM2, PRRC2B, PTPRT, RASSF7, RP2, RSBN1, RUNX1, SARNP, SLCO2B1, SMC3, SPANXD, SQLE, SRD5A3, TNFSF18, TRIM22, TSPAN7, TTLL6, UAP1L1, WDSUB1

Column: ADVS-8-2101458-s006.xlsx-S_Table_8_1_TCGA-Unnamed_735
Caption: Supporting Table 8.1  Click here for additional data file
Genes (72): ACTL6A, ADAM15, ADAM19, ADARB1, APBB1IP, ARHGEF10, CCL11, CCL13, CCT7, CDH20, CFB, CLDN14, COL4A6, CTBS, DEFA1B, DLG5, DLX3, DNAH2, ECE1, EIF4E, ERGIC2, ESF1, ETV1, FBXW12, FIGNL1, FLT3, GUCD1, H2AC25, HELZ, HK3, HLA-C, HMGB1, HPS3, KTI12, MAPKAPK2, MCM8, MCUB, MMGT1, MNAT1, NKAIN2, NUSAP1, OR51B4, ORC5, PCF11, PCP4, PDCD10, PHF12, PIF1, PIGF, POLR2J, PPM1H, PPP1R14B, PRAF2, RHOBTB3, RIPK2, RPGRIP1L, RPL31, SERTAD2, SLC31A2, SPDYC, TAF11, TANC2, TJP2, TNFSF4, TNPO1, TOPORS, TTLL12, UCHL1, WBP1L, WWP1, YIPF5, ZHX2

Column: ADVS-8-2101458-s006.xlsx-S_Table_8_1_TCGA-Unnamed_736
Caption: Supporting Table 8.1  Click here for additional data file
Genes (72): ADAM12, ARLN, ASCC1, ATP5F1D, BMAL2, BNIP3L, CBLN4, CBX7, CCL14, CCL16, CDCA4, CHAD, CHCHD4, CLEC4F, CLN8, CMTR1, CMYA5, CNIH1, COA3, CSE1L, CYP39A1, CYTL1, DEFB4B, E2F8, EDN3, EEF1A2, ELAPOR1, ENOX2, EYA2, FGF11, FGFBP3, FZD5, GADD45A, GAST, H1-2, HPCAL4, KIDINS220, MATN2, N4BP2L2, NIPSNAP2, NOB1, NPHP3, OR51B2, OTX1, OXNAD1, PHYHIP, PIGL, PKP4, PLSCR1, RAD51C, RAI2, RCOR3, REL, RHEB, RNF6, RNPS1, RPS27A, SH2B1, SLC1A5, SLC6A6, TEAD4, TIAL1, TMEM150C, TMEM60, TNFAIP3, TNFSF8, TRA2A, TRAP1, USP30, ZFAND1, ZNF319, ZRANB1

Column: ADVS-8-2101458-s006.xlsx-S_Table_8_1_TCGA-Unnamed_737
Caption: Supporting Table 8.1  Click here for additional data file
Genes (70): AASDHPPT, ABCB7, ADAM18, ADAMTS8, ALDH5A1, ANAPC1, ANP32A, B4GALT5, BAIAP2L2, BCCIP, C17orf100, CCDC47, CCL15, CCL17, CDK6, CHM, CMSS1, DCPS, DEPDC1B, ECHDC2, EDEM1, EMP3, GEMIN6, GOLM1, GPD1L, H4C8, HAND2, HLTF, HPS6, IVNS1ABP, KLHL32, LDHB, LLGL2, MAP2K3, MORF4L2, MPO, MRPL13, MSRB1, MT1A, MT2A, NAXE, NCOR2, NDUFB6, NKIRAS2, NOP58, NUDCD1, OPTN, OR52N1, P2RY6, PC, PES1, PTTG1IP, QSER1, RXFP3, SCAF1, SETMAR, SGF29, SLF2, SNX16, SPECC1L, SPIN4, TNFSF9, TRH, TRIAP1, WDR20, WDR43, WDR44, ZMIZ1, ZNF442, ZNF790

Column: ADVS-8-2101458-s006.xlsx-S_Table_8_1_TCGA-Unnamed_738
Caption: Supporting Table 8.1  Click here for additional data file
Genes (72): AP5M1, ARL16, ASXL1, ATAD3B, C6, CCL16, CCL19, CCL2, CDCA5, CERS2, CFDP1, CMAS, CXCL6, DACT2, DCTPP1, DDX21, ELAVL1, ETV7, F11R, FBXO44, FHAD1, FNDC1, GBP7, GLE1, GLT8D2, GRPEL1, HSF5, ILF2, IP6K2, KATNA1, KSR1, LEFTY2, LRRC42, MAP1LC3B, MIMS1, MTFR1, MYC, NDUFAF2, NDUFB2, NR2E1, NRP1, NUCLEOLIN, OR4F5, PDE7B, PGGT1B, PIP4K2B, PLEKHG3, PLK2, PLK4, PRICKLE1, PRL, PRMT1, PSENEN, RFTN1, RPN2, RPS7, SDC1, SIM2, SIPA1L2, SLC35A3, SLC40A1, SMS, SPON1, TALDO1, TOB1, TPO, TRIM37, TTC32, USP6, VTI1B, WNK4, ZCCHC12

Column: ADVS-8-2101458-s006.xlsx-S_Table_8_1_TCGA-Unnamed_739
Caption: Supporting Table 8.1  Click here for additional data file
Genes (70): ADAR, AOC2, ATMIN, BUB1B, CALCOCO2, CCL17, CCL20, CDK19, COBLL1, CPLX2, CSTF2T, CUL4A, DAZAP2, DDX56, DNAI7, DOCK4, ELAVL1, ETNK2, FOXD2, GATA6, GP9, GPC5, H4C4, HADHB, HCLS1, HGFAC, HNMT, HS3ST3A1, IL6R, KLHL5, KNL1, KYNU, MAT2A, MDM2, MPLKIP, MS4A4A, MTBP, NDRG4, NR6A1, NUP85, OR2A4, PCF11, PCNA, PGK1, PIAS2, PMP22, PPP2CA, PROX1, RAB5A, RALGDS, RBMS3, RIOK2, RIPK4, RNFT1, SC5D, SELENON, SIPA1L1, SLC7A1, SPIN1, STXBP3, SUPV3L1, TMEM106B, TMEM126A, TNC, TOP1, UFM1, VAT1, VEGFA, WDR27, ZCCHC24

Column: ADVS-8-2101458-s006.xlsx-S_Table_8_1_TCGA-Unnamed_740
Caption: Supporting Table 8.1  Click here for additional data file
Genes (71): ACOT7, ANKRD17, AOC3, ARF3, ASAP3, ATF4, BRIP1, C1QB, C1orf53, CCDC117, CCDC38, CCL18, CCL21, CD1C, COL4A5, DCK, DHH, DISP1, DMTF1, DNAJC6, DNMT3B, ELAVL3, EZH2, FAM131A, FSAF1, ITGB3BP, JPT1, KLF1, MC5R, MFSD6, MLKL, MSANTD3, MYO1E, NELFE, NSG1, OR4K1, PFDN4, PLEC, PSMC6, PTGER3, PTTG2, PZP, REV3L, RFC1, RGS14, RNF7, RPIA, RPL3, RPS27A, RPS6KB1, RSL24D1, SEC62, SHKBP1, SMARCC1, SNAPIN, SNRPD3, SOX3, SPAG9, SRI, STARD13, STXBP5, SUSD1, TBC1D13, TBX2, TET1, THY1, TXN, TYMS, VAMP4, VEGFB, WAC

Column: ADVS-8-2101458-s006.xlsx-S_Table_8_1_TCGA-Unnamed_741
Caption: Supporting Table 8.1  Click here for additional data file
Genes (66): AASDH, ACTN4, ACTR8, ADIPOR1, ALDOA, ANAPC5, ARHGAP9, ARL4D, ATG3, BMERB1, BTG3, CALCA, CAPZA2, CCL19, CCL22, CENPK, CEP41, CRHR1, DCTN3, DPM1, EZR, GDA, GJA1, GPR4, HHAT, HIVEP3, HS3ST3B1, HSPH1, ICAM2, IL7, KRT6B, KTN1, LIN37, MOB1A, MYO18A, NEDD1, NFATC2IP, NME1-NME2, NOL10, NOLC1, NUP93, OR7E24, PARP2, PEX11B, PITPNC1, PLPPR1, PPP1R7, PROCR, RAP1GAP, RP2, SERTAD3, SH3BP2, SHANK2, SNX5, SREK1IP1, ST8SIA1, SYPL1, TBC1D13, TBC1D31, TNFSF9, TNIK, TNPO1, TRIM41, VEGFC, WDHD1, ZFAT

Column: ADVS-8-2101458-s006.xlsx-S_Table_8_1_TCGA-Unnamed_742
Caption: Supporting Table 8.1  Click here for additional data file
Genes (72): AIFM2, ALDH2, ANXA11, APOBEC1, ATP5MC3, BACH1, BTN3A3, C11orf87, C17orf58, CACNA1C, CACNG3, CALCB, CCL2, CCL25, CDC42BPG, DCTN2, DDX52, DHRS9, DNAJC2, DRD2, DVL3, EIF3F, ERGIC3, GABARAPL1, GAP43, GDAP1, HROB, IL20RB, KCTD3, KYNU, LARP6, MAN2A2, MC2R, MPHOSPH9, MR1, MRPL39, MYO9B, NDFIP1, NECAP2, PALM2AKAP2, PDGFD, PGM3, PITPNB, POLR2G, QTRT2, R3HDM2, RAB3IL1, RP2, RUSC2, SALL1, SFXN1, SIAE, SLC12A9, SLC25A17, SLC39A3, SMARCA1, SMIM8, SPCS2, SSBP2, SYNGR2, TDRD6, TMEM150A, TRUB2, TSNAX, TYK2, UFM1, VIM, VWC2, ZFYVE27, ZMAT3, ZNF468, ZWILCH

Column: ADVS-8-2101458-s006.xlsx-S_Table_8_1_TCGA-Unnamed_743
Caption: Supporting Table 8.1  Click here for additional data file
Genes (70): ACER2, ADM2, AHSA1, ALG8, ANKRD49, APOL2, ARF6, ASNSD1, ATP6V1G1, ATRIP, BLZF1, BNIP3L, C1D, CCL20, CD300E, CDK14, CERS4, CITED2, COPS3, CREB3L2, CXCL6, DDR1, DENND5A, DISP2, DNAI1, DRG1, EBF3, ENTREP3, EPOR, FAAP24, FLAD1, GDI2, H2AX, KBTBD11, KCNJ8, KLK8, KRT7, LDAF1, LYPD6B, MDN1, MIP, MRPL15, MRPS18C, MTMR3, NAA38, NICOL1, NPDC1, NPRL3, OTUD5, PCF11, PSEN1, PTPRT, RAC1, RAD51C, RCC2, SDC2, STARD4, TBC1D2, TBC1D31, TMEM243, TMEM45A, TMOD2, TMUB2, TNPO2, TP53I11, TRPC4, UCP1, UTP18, VWC2L, YRDC

Column: ADVS-8-2101458-s006.xlsx-S_Table_8_1_TCGA-Unnamed_744
Caption: Supporting Table 8.1  Click here for additional data file
Genes (71): ABCB10, AFDN, AKR1A1, ATP13A4, BAIAP2, BLZF1, C7, CCL21, CCL3L1, CEMIP2, CFL2, CHCHD2, CLDN12, COL26A1, CXCL11, DBR1, DDX41, ECD, ERG, ERRFI1, EXOC8, FAM117A, FAM162B, FAM174B, FGD5, FOXA2, FZD2, GALNT18, GBP2, GFOD1, GJD3, GK, GOLGA3, GRIN2C, GRSF1, HSPA8, KCNK12, LYPD3, MAPKAP1, MED4, MMS22L, MPST, MRS2, NIPSNAP1, NUP54, OR5AC2, PRELID3B, PSMA5, PTBP3, PTPN6, PTPRU, RAB4A, RAD51, RBFOX2, RBM20, RPAIN, SF1, SMYD3, SNRNP40, SWAP70, TMEM38B, TMEM79, TRAF3, TRAF6, TSLIG2, UAP1L1, WFIKKN1, WNT11, ZDHHC3, ZNF789, ZNF790

Column: ADVS-8-2101458-s006.xlsx-S_Table_8_1_TCGA-Unnamed_745
Caption: Supporting Table 8.1  Click here for additional data file
Genes (71): ABCB10, APC, ARHGAP1, ASAH1, BAG2, BCL2, CCL22, CFAP68, CLEC11A, CLSTN2, CLTB, CNPY3, CXCL5, DOCK9, DYNLT1, EBPL, ENOPH1, EXOC6, EXOSC8, FADS6, FAM110C, FOXJ2, GCSH, GDF11, GJA5, GPN3, GRN, HERPUD2, HEXIM1, HMX2, HNRNPAB, HOXA3, IMP3, JUND, LARP7, LCN10, LNPK, LPCAT2, LSM14A, MGLL, MID1IP1, NASP, NENF, OR4F17, PCMT1, PDCL, PLSCR4, POLR2H, PPM1E, PPP1R16A, PTGIR, PTOV1, RBSN, SAP30, SFXN1, SHISAL2A, SLC38A2, SNTB2, SORCS2, SPART, SYPL1, TMEM259, TMEM268, TTK, TYMS, UBE2M, USH1G, WFIKKN2, YTHDF3, YWHAB, ZNF385A

Column: ADVS-8-2101458-s006.xlsx-S_Table_8_1_TCGA-Unnamed_746
Caption: Supporting Table 8.1  Click here for additional data file
Genes (71): ABR, ACADVL, ADGRG6, APBA2, ATAD3B, ATG14, BASP1, CCL23, CHCHD7, CHMP6, COA3, CYTH2, DAZAP2, DCAF11, DCAF5, DCTD, DLC1, ECI2, EMG1, FHL2, FLVCR2, FRMPD1, GPR152, GPR68, GRK3, GSS, H6PD, HID1, HIF1AN, HMGB1, HOMER3, HS3ST3A1, HSPA8, IFI44, KANK1, KCNIP3, LMO1, MINPP1, MRPL57, MT1E, NF1, NFE2L1, OAZ1, ODF2L, PECAM1, PLP1, POGK, PRMT5, PTPRS, PXK, RGS10, RIN2, RPA3, SEMA4F, SETD4, SLC25A36, SLC35B1, SLC66A3, SMS, SYNGAP1, TAGAP, TCP11, TGFB2, TMEM163, TRAPPC10, TRPV4, TYROBP, UBE2B, VOPP1, WIF1, XCL1

Column: ADVS-8-2101458-s006.xlsx-S_Table_8_1_TCGA-Unnamed_747
Caption: Supporting Table 8.1  Click here for additional data file
Genes (68): AK1, AKT2, AMDHD1, ANG, AP1M1, ARID5B, BTAF1, CARHSP1, CCL24, CDH3, CDO1, CHD7, CLP1, CX3CL1, CYB5A, DMAC2L, DTYMK, DUSP6, EIF4ENIF1, FASN, GALK1, GARRE1, GNG10, GPX3, GSTT1, HBP1, HDAC2, KANK3, KIAA0513, KLHDC3, KYAT1, LDHB, MRPL13, MSH3, NOL4L, OR4K15, PARVA, PDK2, PHF3, PLPP2, PPM1B, PRELID3A, PRELP, PRSS12, PSMC2, PTGES3, PTP4A2, RAB23, RBM15B, RBMXL1, SLC17A9, SNRPA1, SRD5A1, SYF2, SYNGR2, TCF4, TIPRL, TOB2, TPCN2, TSLP, TTC7A, TUBA1B, TUBA4A, UBE2H, UXS1, VDR, VSIG2, WNT1

Column: ADVS-8-2101458-s006.xlsx-S_Table_8_1_TCGA-Unnamed_748
Caption: Supporting Table 8.1  Click here for additional data file
Genes (70): ACP6, ACSF2, ANG, ARIH2, ARPP19, BCAP31, BEND3, BMPR1A, BOLA1, C3orf52, C8A, CALR, CCDC7, CCL25, CELF6, CHRD, CRTAM, CUL7, CXCL12, CXCR4, CYTH2, DHCR7, EBF1, FLRT2, FOXJ1, GAK, H2AX, HDAC6, IL6ST, ISL1, MDH2, MESD, MMACHC, MTFR1, MTIF3, NBAS, NPAS1, NUDCD1, NUDT16, OAZ1, OCLN, OLIG3, OR8J3, PAFAH1B2, PARP12, PARP8, PDE4DIP, PDK1, PON2, PSMC2, PTDSS1, PTPN12, RAB2A, RBM12, RFX3, RGS22, SOAT1, SPRED2, TARDBP, TMEM208, TMEM209, TMEM80, TRIM3, UBXN7, ULK1, UTP23, WNT10A, ZNF24, ZNHIT2, ZSWIM3

Column: ADVS-8-2101458-s006.xlsx-S_Table_8_1_TCGA-Unnamed_749
Caption: Supporting Table 8.1  Click here for additional data file
Genes (71): ABCC8, ADISSP, AGTR1, ANXA9, AP3B1, AP3S2, ATRNL1, BAIAP2, C1QB, CCL26, CD164, CD53, CEBPZ, CFAP263, CHCHD10, COL4A1, COPA, CSTF3, CTBP2, CTBS, CYRIA, DNAH1, ELOVL1, EPN3, F2R, FANCA, FEZ1, FLOT1, GALT, H2AZ2, HMGCS1, HSPA1A, HSPA1L, IFT88, LGALSL, MAPK8IP2, MFSD12, MIER1, MYO1C, NCBP1, NPFFR1, OR51G2, PDIA6, PNRC2, PODNL1, POLI, PPIH, PRKCA, PRR13, PRR5L, PSMD10, PTGR2, PTPN3, RBFOX3, RGS14, RNASE3, RPS19, RRP1B, RRS1, SDHA, SEC14L2, SPAG9, SPTLC2, STARD5, TIMM8B, TMEM132A, TSPAN6, TXNDC5, UHRF1, VPS72, WNT10B

Column: ADVS-8-2101458-s006.xlsx-S_Table_8_1_TCGA-Unnamed_750
Caption: Supporting Table 8.1  Click here for additional data file
Genes (68): ACADL, ACVR2B, AMZ2, ARPC3, BCOR, BICC1, BORCS7, CBX8, CCL27, CCNA2, CEBPG, CEP97, CITED4, CLEC1A, CRYZ, CXCR5, DARS2, DENND6A, DKKL1, DPEP3, ELK3, EXOSC7, GANC, GNL1, GPAA1, GTPBP1, GTPBP10, IFRD2, KXD1, LCA5, METTL26, MYOF, MZT2B, NDN, NEMF, NPY5R, NTHL1, OR51E2, PCNP, PGRMC1, PLLP, PNO1, PRPSAP2, PXMP2, RAB13, RAB43, RAI14, RAPGEF1, RGS3, RNF220, RRP1B, SCPEP1, SEC14L1, SLC33A2, SOCS6, SOS2, TAF10, TMEM259, TRIB2, UPF1, UQCRC2, UTRN, VOPP1, WBP1L, WDR26, WNT11, ZNF671, ZNG1A

Column: ADVS-8-2101458-s006.xlsx-S_Table_8_1_TCGA-Unnamed_751
Caption: Supporting Table 8.1  Click here for additional data file
Genes (69): ACADL, ANP32A, AOPEP, ARHGEF16, ATPAF1, BPIFA2, BPNT2, C6orf120, C8orf33, CABCOCO1, CCL28, CENPL, CFAP68, CH25H, CPNE8, CYB561A3, DIDO1, DPM1, EMX2, ENPP2, FIG4, FLNC, FMN2, GLI2, H2AJ, HMBS, HNRNPA1, HSPD1, IARS1, IGFBP3, KATNIP, MAN2A1, MELK, MFAP1, MUC3A, MYO1B, NDUFB2, NEFL, NSUN4, OASL, OR4P4, OSGEP, PCDH18, PDE6D, PRIM1, PRR14, PSMD6, PVALB, REPIN1, RGS18, RPS6, RTP4, SERAC1, SH2D5, SLC25A36, SLC35D1, SMG8, SMIM7, SPAG1, SS18, SYNGR2, TBC1D15, TRA2B, UBA52, URM1, WNT16, ZEB2, ZNF22, ZNF395

Column: ADVS-8-2101458-s006.xlsx-S_Table_8_1_TCGA-Unnamed_752
Caption: Supporting Table 8.1  Click here for additional data file
Genes (66): ABHD5, ABR, ARL4A, ATRAID, BAG2, BBLN, CCDC28B, CCL3, CCSER2, CDT1, COA6, COMMD10, CREG1, DAAM1, DHX16, DNAJC7, EXO5, EXPH5, FIGLA, HID1, HILPDA, IFT46, ITSN1, KLF4, LBX1, LRP8, LTC4S, MBD5, MDM4, MFAP1, MICAL2, MMRN2, MRPL40, NFS1, NPRL2, OR4C15, PHTF2, PNOC, PPM1A, PPP1R12B, PPP1R8, PSMD3, PUDP, RAPGEF6, RASL11A, RBBP9, RIN1, RPS6KA5, SELENOI, SIGMAR1, SORCS3, SQSTM1, SYNPO, TCP11L2, TIMM23, TMEM165, TMEM45B, TTC13, TYW3, WNT10A, WNT2, WWOX, XRN2, YPEL2, ZCCHC9, ZMYM4

Column: ADVS-8-2101458-s006.xlsx-S_Table_8_1_TCGA-Unnamed_753
Caption: Supporting Table 8.1  Click here for additional data file
Genes (68): AP3M2, ARHGAP11A, ARNT, ATP6V1A, C11orf52, CCL3L3, CD55, CD99, CDC25A, DNMT3A, DRAM1, DUS4L, DYNC1I2, EFEMP1, EIF1, EPHX2, FAM76A, FAT1, FGFR1OP2, GCNT1, GLYAT, GRIN2D, H2BC21, HES2, HP1BP3, HS3ST1, KAT2B, LCLAT1, METTL23, MITF, MRPL3, MRPS34, NOC3L, NPRL2, ODAD3, OR2V2, OR4A5, P4HA2, PDE6G, PDK1, PHYHIPL, PITX1, PLCE1, POFUT2, PPM1D, PRKAR1A, PXN, RFC3, RFK, SAMD4B, SCD, SERP1, SGPP1, SH3BP2, SHH, SLC4A1, SS18, TDRD7, TIMM23, TMEM140, TRMT10C, USP53, VTI1A, WIF1, WNT2B, ZAR1, ZFYVE26, ZNF22

Column: ADVS-8-2101458-s006.xlsx-S_Table_8_1_TCGA-Unnamed_754
Caption: Supporting Table 8.1  Click here for additional data file
Genes (70): ADORA2B, ADRB3, ARHGAP20, ARHGAP27, ATF4, BEX2, CCL4, CDCA4, CES1, CNN3, COX7B, CPSF1, CRABP1, DDX5, DRAM1, E2F8, ENTPD2, FAM174A, FRAT1, GATAD1, GPD2, HARS1, HMOX2, HNRNPC, HSPA13, INPP5E, IRX4, KLHL8, KPNA6, MCAM, MPP2, MRC2, NOL10, NOTUM, ONECUT1, OR4A16, P2RY12, PARD6G, PC, PCBP1, PCMT1, PMF1, POC1A, PPP2R1B, PSMC6, RBM12, RGS20, SCAF8, SLC9A8, SPRYD7, STAT1, TAB2, TGFB2, TMED10, TRAK2, TRIM7, TRPA1, TUT7, TVP23B, UBA1, UQCRB, UQCRC2, USP20, WDR54, WFS1, WNT3, ZNF211, ZNF488, ZNF736, ZSCAN16

Column: ADVS-8-2101458-s006.xlsx-S_Table_8_1_TCGA-Unnamed_755
Caption: Supporting Table 8.1  Click here for additional data file
Genes (69): ABLIM1, ACOT13, ACOX1, AOX1, BMAL2, BTG1, CACNB3, CAMK2D, CCL4L1, CD200, CDK9, CEP55, CFAP107, CHERP, CLU, CRYZ, CTSH, DENND5A, DEPDC7, DHFR, DKC1, DNAAF10, EED, EN1, FKBP2, GSTA4, HDAC11, HECTD1, HECTD3, HNRNPCL1, ITGB2, ITGB3BP, KCNC4, KIF14, LOX, LURAP1L, MCAT, MFAP1, MID1IP1, MORC4, MRPL9, MYO1G, MYOF, NAXE, NCK2, NME2, OR4A15, PEX2, PLEKHG2, PRDX3, PRUNE1, PTHLH, PTPN13, RAD23A, RNF111, RPL36, SCAF4, SELENOT, SHANK2, SLC35F6, STXBP1, TANC2, TMEM140, TOMM40, TRAPPC6A, TTC12, UBA7, WNT3A, ZNF750

Column: ADVS-8-2101458-s006.xlsx-S_Table_8_1_TCGA-Unnamed_756
Caption: Supporting Table 8.1  Click here for additional data file
Genes (68): AGL, APCDD1, AQR, ATP2C2, C3orf70, CACNG4, CALM1, CCDC87, CCL4L2, CCM2L, CCPG1, CCS, CD3G, CIAO1, CSNK1A1, CTRL, DEAF1, EEF1E1, EMILIN2, ENO1, EXTL2, FOXA3, GDI1, GTF3C1, IGFBP3, IL15, IL20, INVS, IRF6, ISL2, ITPKA, KIF5B, MARK4, MBNL1, MECR, MOB1A, MRPL22, MYCL, NEBL, NOP10, NQO2, NR2C2AP, NSD2, OR10W1, PINX1, PPP2R2B, PTK2B, PTP4A1, RASSF5, RBM25, RRM2, S100A8, SCFD2, SHB, SLC7A1, SNX5, SRSF8, STK32B, TMEM132D, TROAP, TSPO2, TTK, TUBA4B, UBE2A, WNT4, ZBTB22, ZNF250, ZNF277

Column: ADVS-8-2101458-s006.xlsx-S_Table_8_1_TCGA-Unnamed_757
Caption: Supporting Table 8.1  Click here for additional data file
Genes (68): ACP2, AMPD2, ANKRD35, ANTXR1, ATP2A1, B3GALNT1, BCL2A1, BUB1, CALB1, CARHSP1, CCL5, CCN2, CD55, CDK16, CNTD1, CYP2J2, DESI2, DHX35, DLX5, DSG4, DYNLRB1, FASTKD4, FFAR2, FOXM1, GABRB2, GPR85, HAO2, HCFC2, ICAM2, INTS12, LUC7L, MAB21L4, MAP2K6, MEGF8, MGA, MRPL41, MT1X, NHS, NOC3L, NXT1, OR2AE1, ORMDL2, PDE4D, PLAT, PRR9, PSRC1, PYCARD, RAB20, RBM5, RECQL4, RNF38, ROCK1, SCN9A, SETD3, SLC38A7, SUMO2, TESK2, TRA2B, TRAK1, TRIM25, VRK1, VSTM2B, WASHC5, WNT5A, XPO1, YARS2, ZFYVE1, ZNF681

Column: ADVS-8-2101458-s006.xlsx-S_Table_8_1_TCGA-Unnamed_758
Caption: Supporting Table 8.1  Click here for additional data file
Genes (68): ABCF2, ACY1, ADCY9, ANXA1, ATF1, BARHL1, C8B, CCL7, CDK17, CDKN1C, CDR2L, CNIH4, COX8A, CROT, CSE1L, CSTF3, DIP2B, DPT, ELOVL2, FLAD1, FLNA, FUT1, FYB1, GARRE1, GFPT2, GFRA1, GPR108, GTF2H3, H3-3B, HAUS3, HIPK2, IGFBP1, KLHL18, KRT13, MALT1, MED15, MEGF10, MRPL51, NCBP2, NNAT, NOP56, NOTCH1, NSUN4, OR4F16, PARG, PLCB1, PLOD2, PPARA, PRIM1, PYCR1, RAB15, RABEP1, RBM15B, RBM7, RPL37, RPL4, SF3A1, SMC1A, SNRPD3, STAM, TBC1D16, TBC1D24, TMBIM1, TSKU, WASF3, WNT5B, ZNF146, ZWINT

Column: ADVS-8-2101458-s006.xlsx-S_Table_8_1_TCGA-Unnamed_759
Caption: Supporting Table 8.1  Click here for additional data file
Genes (67): ABCC4, ABL2, ALDH2, AP2B1, ASNS, BAZ2B, BMERB1, CAMSAP1, CCL8, CDCA7L, CLN5, COPG1, CREG1, DHRS3, EDNRA, EGR2, ELF3, FKBP4, FOXJ1, GPR150, GRID1, GSDME, H2AZ1, HOOK3, HSPA2, ITPKA, KCTD2, LGMN, MAP3K4, MARK2, NCK1, NOCT, NOP53, NUDT21, NUP205, OR6N2, PAQR4, PDLIM4, PLAGL2, PLXNA2, PPP1CB, PSAPL1, PSG9, PUDP, PUS7, PXYLP1, RBBP6, REEP5, RSRP1, SERPINH1, SLC25A28, SLC5A6, SNAP23, SOX3, STT3A, STX16, TCOF1, THOC2, TIMM10, TLCD1, TNFRSF11A, TRIM44, UBASH3B, UBE2B, USP18, WNT6, ZNF536

Column: ADVS-8-2101458-s006.xlsx-S_Table_8_1_TCGA-Unnamed_760
Caption: Supporting Table 8.1  Click here for additional data file
Genes (67): ACER2, ADAM33, AKAP5, ANXA3, ARMC7, ARRDC3, BCL7B, BORCS7, CDH7, CFC1, CLSPN, CSRNP2, CTSA, DBP, DHFR, DHRS3, DTL, EIF1B, EN1, EN2, EPHX1, FANCA, GGTA1, GMFG, GPATCH3, GRK5, GSS, HLA-DQA1, HMGA2, IFNG, JRK, KITLG, LAMP5, LGR5, LIF, LZTFL1, MBNL2, MCM6, MMP12, MTPN, NAT10, NDUFB5, NFKBIE, NIBAN1, NPC2, NUSAP1, OGFRL1, OR6K2, PDK1, PEMT, PHF1, PITPNC1, PKLR, PLEKHA4, PPP2R1A, PRKAR2B, PRRC2C, PTCD3, RIN3, RPS8, SLC39A11, SNX4, SYNCRIP, TPI1, UBE2D1, WNT7A, XG
